Paper: PMC5690670
Gene lists read by software from the paper's tables and supplementary files (Rummagene). Names were converted to human gene symbols, whatever the organism studied; row order is not kept.

Column: pone.0188016.s004.xlsx-S1_Table-Unnamed_1
Caption: are more than 218 antibodies for each patient. To obtain the individual gene-protein matching (**S1 Table**)  The gene-protein matching.(XLSX)  Click here for additional data file
Genes (101): ACVRL1, ADAR, AR, ARAF, ARID1A, ASNS, ATM, AXL, BAK1, BAX, BCL2, BCL2A1, BCL2L11, BID, BRCA2, BRD4, CD274, CDKN2A, CHEK2, COG3, COPS5, DIABLO, DIRAS3, DPP4, DUSP4, DVL3, EEF2, EEF2K, EGFR, EIF4E, EIF4G1, ENY2, EPPK1, ERBB2, ERBB3, ERCC1, ERCC5, ETS1, FASN, FOXM1, FOXO3, G6PD, GAB2, GAPDH, GATA3, GATA6, HSPA1A, IGFBP2, INPP4B, IRF1, IRS1, ITGA2, JAK2, KAT2A, KDR, LCK, MAP2K1, MAPK1, MAPK9, MRE11, MSH2, MSH6, MTOR, MYH11, NF2, NOTCH1, NRAS, PARK7, PARP1, PCNA, PDCD4, PDK1, PEA15, PECAM1, PRDX1, PREX1, PTEN, RAB25, RAD50, RAD51, RBM15, SERPINE1, SETD2, SLC1A5, SMAD1, SMAD3, SMAD4, SNAI1, SRC, SRSF1, STK11, SYK, TFRC, TIGAR, TP53, TSC1, XBP1, XRCC1, XRCC5, YAP1, YBX1

Column: pone.0188016.s004.xlsx-S1_Table-Unnamed_2
Caption: are more than 218 antibodies for each patient. To obtain the individual gene-protein matching (**S1 Table**)  The gene-protein matching.(XLSX)  Click here for additional data file
Genes (171): ACACA, ACVRL1, ADAR, AKT1S1, ANXA1, ANXA7, AR, ARAF, ARID1A, ASNS, ATM, AXL, BAD, BAK1, BAP1, BAX, BCL2, BCL2A1, BCL2L1, BCL2L11, BECN1, BID, BIRC2, BRAF, BRCA2, BRD4, CASP3, CASP7, CASP8, CAV1, CCNB1, CCND1, CCNE1, CCNE2, CD274, CDH1, CDH2, CDH3, CDK1, CDKN1A, CDKN1B, CDKN2A, CHEK1, CHEK2, CLDN7, COG3, COL6A1, COPS5, CTNNB1, DIABLO, DIRAS3, DPP4, DUSP4, DVL3, EEF2, EEF2K, EGFR, EIF4E, EIF4EBP1, EIF4G1, ENY2, EPPK1, ERBB2, ERBB3, ERCC1, ERCC5, ERRFI1, ESR1, ETS1, FASN, FN1, FOXM1, FOXO3, G6PD, GAB2, GAPDH, GATA3, GATA6, HSPA1A, IGF1R, IGFBP2, INPP4B, IRF1, IRS1, ITGA2, JAK2, JUN, KAT2A, KDR, KIT, LCK, MAP2K1, MAPK1, MAPK14, MAPK9, MET, MRE11, MS4A1, MSH2, MSH6, MTOR, MYC, MYH11, MYH9, NDRG1, NF2, NOTCH1, NRAS, NRG1, PARK7, PARP1, PCNA, PDCD4, PDPK1, PEA15, PECAM1, PGR, PIK3CA, PIK3R1, PRDX1, PREX1, PRKAA1, PRKCA, PRKCB, PRKCD, PTEN, PTPN11, PXN, RAB25, RAD50, RAD51, RAF1, RB1, RBM15, RELA, RICTOR, RPS6, RPS6KA1, RPS6KB1, RPTOR, SERPINE1, SETD2, SHC1, SLC1A5, SMAD1, SMAD3, SMAD4, SNAI1, SQSTM1, SRC, SRSF1, STAT3, STAT5A, STK11, STMN1, SYK, TFRC, TGM2, TP53, TP53BP1, TSC1, TSC2, TUBA1B, XBP1, XRCC1, XRCC5, YAP1, YBX1, YWHAB, YWHAE, YWHAZ
